Paper: PMC12428036
Source: Rummagene, which extracts columns of genes from supplementary tables. Genes are given as human symbols even where the study used another organism, and not in the table's order.

Column: cells-14-01338.nxml-Table_1-HDAC
Genes (6): HDAC1, HDAC2, HDAC3, HDAC4, HDAC5, HDAC6
